Gene lists read by software from the paper's tables and supplementary files (Rummagene). Names were converted to human gene symbols, whatever the organism studied; row order is not kept.

Genes (16): ANGPT1, ASAP1, CDH22, CLIP4, CNTNAP5, DCAF8L2, DIP2A, FOXC2, INSRR, MEF2A, PLCE1, RELN, RIMBP2, SYNC, ZFC3H1, ZFR
Column: oncotarget-07-51423-s002.docx-0-Supplementary_Table_S3_Validation_results_using_Sanger_sequencing
Caption: validated with Sanger sequencing, which showed a 95.8% (23 out of 24) concordance rate (**Supplementary Table S3**)

Genes (35): ANGPT1, ANK3, ASAP1, ATMIN, BCHE, CACNA1F, CDH22, CDT1, CFAP74, CLCN7, CLIP4, CNTNAP5, DCAF8L2, DIP2A, DSCAM, FOXC2, HYDIN, INSRR, LTBP1, MUC2, NEXMIF, PLCE1, PTPRZ1, RASSF9, RELN, RIMBP2, SCRN1, SETX, SIPA1L2, SYNC, TSLIG3A, TTN, ZFC3H1, ZFR, ZNF831
Column: oncotarget-07-51423-s004.docx-0-Gene
Caption: dataset (Groups A and C), we analyzed the amino acid changes and functional predictions (**Supplementary Table S6**)

Genes (66): ACAN, ANGPT1, ANKS1A, ARHGEF17, ASPH, BAZ2A, BCORL1, CDO1, CFAP74, CHD2, CLCN7, CLIP4, CNTNAP5, DCAF8L2, DSCAM, EHD2, ELL, EMSY, EXD2, FAM168B, FEM1B, FKBP9, FOXC2, GBF1, GTSE1, HOXA13, IL10, JADE1, KAT6A, KLHL28, LAD1, LAMA2, LIN37, LIN52, LRRC4C, LY9, MEGF9, MPL, MRPL51, NBPF14, NR5A1, NT5DC2, OR56A4, RELN, SCGB3A2, SETX, SIGLEC7, SLC13A3, SLC35C1, SMG6, SYNJ2, TBX10, THSD1, TIMM10B, TNN, TNXB, TRIM31, TRIM65, TTN, TUBA3C, TUBB4B, UBE3C, UGT1A4, VHL, YOD1, ZNF280A
Column: oncotarget-07-51423-s003.docx-0-Gene
Caption: somatic single nucleotide variants (SNVs) and nine somatic indels were identified from 10 samples (**Supplementary Table S4**)

Genes (69): ANK3, ATMIN, AZGP1, BCHE, CACNA1F, CAD, CDC42BPG, CDH22, CFAP61, CLIP4, CSAD, CYP20A1, DBR1, DIP2A, DUS1L, EIF4A1, ETV3, GDE1, GDPD2, GPALPP1, GRIN2B, HSPA8, HYDIN, IL10RB, INSRR, IQGAP3, ITPR3, KIF26A, KIF7, KLHDC7A, KLK14, LRRK1, MAB21L2, MAP2K7, METTL2B, NEXMIF, OCIAD2, OR5D16, PBRM1, PCDH8, PEX5, PLCE1, PLXDC2, PLXNB2, PPP2R1A, PTPRZ1, PYCR2, RAE1, RALGAPA2, RASSF9, RIN3, SCAMP5, SCRN1, SHQ1, SIGLEC1, SIPA1L2, SLC43A3, SNTG2, SPSB3, STXBP5, TEX9, TLE6, TMEM37, TRIM32, UBE4A, UNG, ZNF266, ZNF536, ZNF831
Column: oncotarget-07-51423-s003.docx-1-Gene
Caption: somatic single nucleotide variants (SNVs) and nine somatic indels were identified from 10 samples (**Supplementary Table S4**)

Genes (75): AFDN, ANKRD12, ANKRD6, ARHGEF11, ASAP1, ASAP2, BMP5, C2CD2, CACNA2D3, CDT1, CLPTM1, COMP, COX6A2, COXFA4L3, CYB5R3, DIDO1, EGR2, EVI5L, EXO1, FOXRED1, GABRA6, HAUS3, HDX, HLA-F, HNRNPAB, KCNH8, KLHL41, KRT80, LFNG, LGR5, LTBP1, LY75-CD302, MBLAC1, MME, MSH6, MTUS1, MUC2, NBAS, NSD1, OR4A15, OR6P1, PBRM1, PLEKHG3, POLR1A, PSMD3, PTPRU, RBBP6, RBMXL3, RFC3, RIMBP2, RIT1, RXRG, SLC60A2, SLC9A3, SMC3, SPG11, SQSTM1, SSBP2, SYNC, TASOR2, TMEM117, TMPO, TMPRSS7, TNF, TRIM8, TRPM6, TSLIG3A, VHL, VWA5B2, ZFC3H1, ZFR, ZNF410, ZNF521, ZNF625, ZSWIM3
Column: oncotarget-07-51423-s003.docx-2-Gene
Caption: somatic single nucleotide variants (SNVs) and nine somatic indels were identified from 10 samples (**Supplementary Table S4**)

Paper: PMC5239485
